Paper: PMC6309629
Gene lists read by software from the paper's tables and supplementary files (Rummagene). Names were converted to human gene symbols, whatever the organism studied; row order is not kept.

Column: v1.xml-Table_1-Unnamed_0
Genes (5): LOXL3, LOXL4, LOXL2, LOX, LOXL1
